Paper: PMC8669345
Gene lists read by software from the paper's tables and supplementary files (Rummagene). Names were converted to human gene symbols, whatever the organism studied; row order is not kept.

Column: fcvm-08-768662.nxml--Unnamed_0
Caption: 18sPCNAcyclin D1NOX1NOX4p47phoxKLF4BHLHE40
Genes (5): BHLHE40, KLF4, NOX1, NOX4, PCNA
